Paper: PMC10098320
Gene lists read by software from the paper's tables and supplementary files (Rummagene). Names were converted to human gene symbols, whatever the organism studied; row order is not kept.

Column: Table_1.docx-0-Gene_ID
Caption: a univariate Cox regression model, and 74 genes related to prognosis were obtained ( **Table S1**)  Click here for additional data file
Genes (74): ABCC1, AK1, ALDH1A1, ALDH2, ARL4C, BIN1, CASP2, CD22, CD58, CDC25B, CLEC11A, CLIC3, CLIP2, CPT1A, CUX1, DAPK1, ECE1, ENO2, ETS2, EVL, EZR, FHL2, FLT3LG, GAS2L1, GCLM, GNLY, GZMB, GZMH, GZMM, HOMER3, HOXA10, HOXA5, HOXB5, HOXB6, ISG20, ITGB3, IVNS1ABP, KIF21B, KLRD1, LDLRAP1, LGALS3BP, LSP1, LTB, MAP7, MEIS1, MMD, MTMR1, MYBL1, NR1H3, PBX3, PF4, PFKM, PFKP, PPBP, PPP1R16B, PRF1, PRKCH, RABEP2, RBM38, RUNX3, SFXN3, SH3BP5, SLC22A4, SLC25A12, SLC2A5, SPOCK2, SQLE, STAT4, TBX21, TGFBR3, THBS1, TMEM243, TPM1, ZNF334
